Source: Rummagene, which extracts columns of genes from supplementary tables. Genes are given as human symbols even where the study used another organism, and not in the table's order.

Genes (12): CALCA, CCL2, CXCL10, CXCL9, IL10, IL13, IL17A, IL2, IL4, IL5, IL6, VEGFA
Column: pone.0014729.s001.doc-0-Analyte
Caption: with BCL2A1, there were no significant differences between levels in rhBCL2A1- and rhBim-treated animals (**Table S1**)  Treatment with rhBCL2A1 does not alter cytokine, chemokine, or growth factor levels in peritoneal lavage fluid following CLP.(0.04 MB DOC)  Click here for additional data file

Paper: PMC3044724
